Paper: PMC9378678
Gene lists read by software from the paper's tables and supplementary files (Rummagene). Names were converted to human gene symbols, whatever the organism studied; row order is not kept.

Column: 41419_2022_5110_MOESM2_ESM.docx-0-GENE_NAME
Caption: to the control. Three independent experiments were performed. All primers were listed in Table **S2**  Table S2
Genes (17): ACTB, ATP5F1D, ATP5F1E, ATP5ME, ATP5MG, COX5B, COX6A1, COX6B1, COX8A, GAPDH, MUC1, NDUFA1, NDUFA11, NDUFA2, NDUFA9, NDUFB7, NDUFB8
